Source: Rummagene, which extracts columns of genes from supplementary tables. Genes are given as human symbols even where the study used another organism, and not in the table's order.

Genes (5): EZH2 DNMT3A NPM1 TET2 ASXL1
Column: cancers-14-00756.nxml--Class_III_Genes
Caption: well documented elsewhere [7] and some of the key genetic factors are summarized in **Table 1**  Gene mutations in AML. Class I, Class II, and Class III genes are involved in signal transduction, differentiation, and epigenetic regulation, respectively. In addition, tumor suppression genes and other oncogenes are also implicated in AML pathogenesisEpigenetic RegulationTET2IDH1/IDH2DNMT3AASXL1EZH2CohesinNPM1

Paper: PMC8833542
